Paper: PMC11215276
Gene lists read by software from the paper's tables and supplementary files (Rummagene). Names were converted to human gene symbols, whatever the organism studied; row order is not kept.

Column: main.nxml-Table_6-Gene
Genes (11): AGO2, BPTF, BRCA1, EP300, HR, NIPBL, RPS11, RPS14, RPS28, RPS8, RPS9

Column: main.nxml-Table_7-Markers
Genes (22): CCR8, CD163, CD1C, CD2, CD3D, CD3E, CD68, CEACAM8, GATA3, HLA-DPA1, HLA-DPB1, HLA-DQB1, HLA-DRA, IFNG, IL21, NOS2, NRP1, PTGS2, STAT1, STAT3, STAT5B, TGFB1

Column: mmc1.docx-0-Gene
Genes (635): AAK1, ABHD14A, ACACA, ACAP2, ACTR2, ADAM10, ADAM17, AFF1, AFF4, AFG2A, AGFG1, AGO1, AGO2, AGPS, AHCTF1, AIP, AKAP11, AKAP9, ALG10, ALG11, ALKBH7, ALMS1, ALS2, ANAPC1, ANKRD17, ANKRD52, ANO6, ANTKMT, AP4E1, APAF1, APC, APPL2, AQR, ARFGEF2, ARHGAP11A, ARHGAP21, ARID2, ARIH1, ASAP1, ASCC3, ASH1L, ASPM, ASXL2, ATAD2B, ATAD5, ATF7IP, ATP11B, ATP13A3, ATP2A2, ATP2B1, ATR, ATRX, B3GALNT2, BACH1, BAD, BAZ2A, BAZ2B, BBX, BCL7C, BCLAF1, BDP1, BICD1, BIRC6, BLM, BLTP3A, BLTP3B, BMPR2, BOD1L1, BPTF, BRAP, BRCA1, BRCA2, BRWD3, BTBD7, C19orf53, C2CD3, C2CD5, CACUL1, CAND1, CASP8AP2, CASTOR2, CBL, CBX5, CCDC107, CCNK, CCNT1, CDC27, CDK12, CDK17, CDK6, CDV3, CENPE, CENPF, CEP135, CEP152, CEP192, CEP290, CEP295, CEP350, CEP97, CERS6, CHD1, CHD8, CIAO2B, CKAP5, CLASP1, CLIP1, CLSPN, CLTC, CNOT1, CREB1, CRYBG3, CSNK1G1, CTCF, CTNND1, CUL3, CUTA, DCAF1, DCAF17, DCUN1D1, DCXR, DDI2, DDX3X, DDX46, DDX6, DHX36, DHX9, DICER1, DLG1, DMXL2, DNAJC13, DNAJC14, DNAJC4, DNM1L, DOCK7, DPM3, DPP7, DPP8, DYNC1H1, DYRK2, EEA1, EHBP1, EIF2AK2, EIF3A, EIF4G3, ELOB, ELP1, EMSY, ENTPD7, EP300, EP400, ERC1, ERCC6L, ERCC6L2, ESF1, EXOC2, EXOC5, EXOC6B, FAM135A, FAM168B, FAM20B, FANCB, FARP2, FAU, FBXL15, FBXO11, FBXO30, FBXO45, FEM1B, FGD4, FIS1, FKTN, FNDC3B, FRYL, FUBP1, FUBP3, FXR1, GAN, GCN1, GEN1, GFM1, GIGYF2, GNA13, GNL3L, GNPTG, GOLGA4, GOLGB1, GOSR1, GPATCH2L, GPATCH8, GPD2, GPR108, GPX1, GPX4, GSK3B, GTF2A1, GTF3C3, GUK1, GXYLT1, HCFC1R1, HEATR1, HEATR5B, HECTD1, HECTD4, HELB, HELLS, HELZ, HERC1, HERC2, HIGD2A, HIVEP1, HNRNPR, HNRNPU, HUWE1, IBTK, ICE1, IGF2R, INO80, INO80D, INTS2, INTS6, INVS, IPO8, IREB2, ITCH, ITPRIPL2, JMJD1C, KAT6A, KAT6B, KDM3A, KDM5A, KIAA0586, KIF14, KIF1B, KIF20B, KIF21A, KIF2A, KIF3B, KIF5B, KLF3, KLHL11, KLHL15, KMT2A, KMT2C, KMT2D, KNL1, KPNA1, KPNA4, KPNB1, KRR1, LAMTOR2, LAMTOR4, LARP4, LATS1, LCLAT1, LCOR, LIN54, LMTK2, LRBA, LRCH3, LRRC58, LUZP1, MACF1, MAN1A2, MAP3K2, MAPK6, MARCHF2, MCM8, MDN1, MED1, MED13, MED13L, MED14, MED23, METTL26, MGA, MGAT5, MIB1, MICAL3, MICOS13, MIDEAS, MIGA1, MIS18BP1, MKI67, MKLN1, MMS22L, MON2, MPG, MPHOSPH9, MRPL54, MRPL55, MSL2, MTF1, MTOR, MYCBP2, N4BP2, NAA15, NAA25, NAA38, NAA50, NCAPD3, NCBP1, NCKAP1, NCOA3, NCOR1, NDUFA11, NDUFA13, NDUFA2, NDUFA3, NDUFAF3, NDUFB7, NDUFS7, NDUFS8, NEDD1, NEK4, NEMF, NEMP1, NENF, NF1, NFAT5, NFXL1, NIN, NIPBL, NME3, NPAT, NPC2, NPRL2, NSD1, NSD2, NSMCE1, NUBP2, NUFIP2, NUP153, NUP205, NUP50, NUP98, OPA1, OSBPL8, OTUD4, PAK2, PANK3, PARG, PAWR, PBRM1, PCNX1, PCYT1A, PDS5B, PDZD8, PET100, PHC3, PHF20, PHF3, PHPT1, PIK3C2A, PIK3CA, PIK3CB, PIK3R4, PIKFYVE, PKN2, PLEKHM3, POLA1, POLQ, POLR1A, POLR2L, POLR3A, POLR3B, POMK, POU2F1, PPDPF, PPFIA1, PPFIBP1, PPM1B, PPP1R12A, PPP6R3, PPTC7, PRDM10, PRDM4, PRDX5, PRKDC, PRPF40A, PRR14L, PRRC2B, PRRC2C, PSMD1, PSME4, PTBP3, PTPN11, PUM1, PUS7L, QSER1, QTRT2, R3HDM1, RAB3GAP1, RABAC1, RAD54L2, RALGAPB, RANBP2, RBBP6, RBM12, RBM12B, RC3H2, REPS1, RESF1, REST, RFC1, RFFL, RFWD3, RFX7, RIF1, RILP, RLIM, RMND5A, RNF111, RNF168, RNF169, RNF181, ROCK1, ROCK2, RPAP3, RPL10, RPL13, RPL18, RPL27A, RPL28, RPL29, RPL34, RPL35, RPL36, RPLP1, RPLP2, RPS11, RPS14, RPS15, RPS28, RPS8, RPS9, RREB1, RSF1, SACS, SAMD8, SART3, SBF2, SBNO1, SCAF11, SCAF8, SCYL2, SEC23IP, SELENOI, SELENOW, SENP1, SERF2, SETD2, SETX, SFTA2, SHPRH, SIN3A, SKIL, SLC12A6, SLC38A1, SLC60A2, SLK, SLMAP, SLTM, SMARCA5, SMARCC2, SMC1A, SMC2, SMC3, SMC4, SMC5, SMC6, SMCHD1, SMCR8, SMDT1, SMG1, SMIM29, SNRNP200, SON, SOS1, SP1, SP3, SPEN, SPOPL, SPTBN1, SRGAP1, SRPK2, SSH2, SSR4, STAG1, STIL, STK16, STRN, STX10, STX17, STXBP5, SUDS3, SURF1, SUZ12, SYNCRIP, SYNJ2, SYNRG, TAF1, TAF2, TAOK1, TASOR2, TCF20, TEAD1, TET1, TET3, TEX264, TFCP2, TGFBRAP1, THAP3, THRAP3, TJP1, TLK1, TLK2, TM9SF3, TMA7, TMCC1, TMED8, TMEM120A, TMEM131, TMEM134, TMEM150A, TMEM179B, TMEM184C, TMEM208, TMEM219, TMEM42, TMPPE, TMTC3, TNFSF12, TNKS2, TNPO1, TNRC6B, TOPBP1, TP53BP1, TPR, TRA2B, TRAPPC1, TRAPPC10, TRAPPC2L, TRAPPC6A, TRIM33, TRIP11, TRIP12, TRPM7, TRRAP, TSLIG3B, TSPAN4, TSTD1, TTF2, TTLL5, TULP4, TUT7, U2SURP, UBA6, UBAP2, UBE2G1, UBE3A, UBE4A, UBR1, UBR3, UBR4, UBR5, UBXN7, UGGT1, UQCR11, UQCRQ, UROD, USE1, USF3, USP24, USP31, USP32, USP34, USP37, USP46, USP47, USP7, USP9X, UTP20, VAMP8, VKORC1, VPS13B, VPS28, VPS8, VTI1A, WAPL, WASHC4, WDFY1, WDFY3, WDR83OS, WRN, XPNPEP1, XPO1, XPO4, XRN1, YEATS2, YES1, YLPM1, ZBED6, ZBTB38, ZBTB39, ZC3H13, ZC3HAV1, ZFP91, ZFR, ZKSCAN1, ZMYM2, ZMYM4, ZNF106, ZNF146, ZNF148, ZNF221, ZNF292, ZNF318, ZNF407, ZNF445, ZNF507, ZNF518A, ZNF524, ZNF609, ZNF688, ZNF697, ZNF724, ZNF740, ZNF770, ZNF805, ZNF81, ZNHIT1, ZRANB1, ZSCAN20, ZSCAN29
